Gene lists read by software from the paper's tables and supplementary files (Rummagene). Names were converted to human gene symbols, whatever the organism studied; row order is not kept.

Genes (177): PHGDH, RPL30, HNRNPD, PASK, PAICS, LTV1, POLR1C, BCL11B, C1QBP, NOC3L, MRTO4, MRPS31, RPL28, FARSB, HNRNPM, ATP5MG, IARS1, CCR6, EXOSC2, CD3D, CD5, LRPPRC, SIRPG, UBASH3A, DCK, NOP56, AARS1, ILF2, PFAS, WDR12, GIMAP5, JCHAIN, CR2, CXCR5, EWSR1, ATIC, DOCK10, DDX1, SEPTIN1, MSH2, WDR75, SMDT1, EIF3D, UTP4, ACADM, TFB2M, HSPE1, SHMT2, LCK, VRK1, CHCHD10, SAE1, ADSL, CD19, FCRLA, ITK, CYB5A, CD72, BCCIP, RIOK2, BTLA, CCT7, PPIL1, PSIP1, CD8B, DNAJA3, BCKDHB, POU2AF1, MRPS18B, RAD54B, LTB, CD37, SATB1, CD79A, RPS14, ICOS, UQCC1, IMPDH2, CCT4, TNFRSF13B, UXT, CD3E, CD96, NOP58, APEX1, CIAPIN1, SRSF1, P2RY10, IL7R, ZNHIT6, GEMIN4, CD28, TRAP1, FCMR, MRM3, ARHGAP15, DCXR, HIBADH, KLRB1, RPL11, SPIB, CCDC34, GPATCH4, RPL36, CCT6A, RPL8, RUVBL1, GPR18, DNMT1, EPHX2, NACA, ABCE1, RPS16, DAP3, MS4A1, GAR1, CDCA7L, GNL3, BLK, LTA, NAT10, CCR7, BANK1, RIOK1, GART, IRF8, NOP2, LEF1, EXOSC8, EXOSC5, ATP5MC1, TTC27, BRIX1, CD7, PRIM1, CD22, RPS29, DKC1, NUP107, MRPL24, MRPS27, PSAT1, RPL35, MCCC1, MRPL35, NOL8, EPRS1, RSL1D1, LIG1, OXNAD1, RPL18, CCT3, RASGRP1, NSUN2, GIMAP7, UBA52, NIBAN3, RPF2, TSR1, TCL1A, CXCR6, VPREB3, HLA-DOA, HADH, MRPS33, FLT3LG, BCS1L, TRAT1, IL27RA, NIFK, NOLC1, MSH6, HSPA9, TCF7, TDP1, WDR74, CD79B
Column: ncomms9570-s4.xlsx-A-Supplementary_Data_3_Peters
Caption: Supplementary Data 3Up/down regulated gene set analyses in WEBGESTALT and GENENETWORK

Genes (100): PRF1, TIGIT, IFNG, LPP, PARP9, IL12RB1, MS4A6A, OASL, RUNX3, IFI30, STAT1, ETFDH, OAS1, TRIM21, EBP, GUSB, DOK2, CYBB, C3AR1, SLC25A20, ITGAL, TNFRSF1B, IRF1, BTN3A1, GNGT2, FUCA2, RIPK2, ACSL1, CSRP1, TNFSF13B, CTSW, CCL5, IFIT3, EOMES, WDR1, GZMA, C1orf162, CD86, KLRD1, ITGAM, NCR1, TAGLN, ACTN4, SH2D2A, ADAP2, CD163, NPC2, CD63, TBXAS1, TLN1, ABI3, BATF, FCGR2B, TNIP3, TAP1, NKG7, STX11, LILRB1, PSMB9, PLEK, CTSD, ILK, KLRF1, GNLY, APOBEC3G, INPP5D, ACTA2, IL18BP, ACAA2, VCL, GNS, IL10RA, FGR, CXCL16, GBP5, PARP8, GBP1, CSF1R, SAMD9L, HLA-B, TNF, ELOVL6, FASLG, IDH1, CFLAR, ALOX5AP, NRROS, CST7, NLRC5, IL15, ACADVL, TAGAP, GZMB, HLA-E, GZMH, NLRP3, PARP14, VSIG4, STAT2, MS4A4A
Column: ncomms9570-s4.xlsx-N-N_List_of_upregulated_genes_that_form_strong_clusters_based_on_co-expression_Figure1
Caption: Supplementary Data 3Up/down regulated gene set analyses in WEBGESTALT and GENENETWORK

Genes (1467): ARHGAP19, GPR137B, TCIRG1, USP47, HNRNPH1, ENTPD1, ADGRG5, ARSG, OXCT1, TCN1, CCNB1IP1, MAF, SLC25A15, CFAP68, EMP3, BPI, ANKRD46, ECRG4, DRC9, TOX, ATP5MG, ADRB2, HSPA8, CCT3, ZNF385A, FAM13A, TEX10, NPAT, ASCL2, PRMT1, HIVEP2, SUMF2, HDHD5, IARS1, NOB1, CYP4F22, ATG7, TP53I3, CST7, WDR74, NUAK1, TPST1, PPIL1, OSBPL5, SCML1, ABCE1, PAPSS2, ICE2, TRIM44, UBIAD1, CRLF3, PHTF1, FGR, GNL3, PCBD1, CREB3L2, RNF144A, ABTB3, RPS20, DCK, WARS1, BLOC1S1, TAGLN, RCL1, IPCEF1, NT5E, ZSWIM8, WIPI1, MXRA7, APLP2, PNPLA6, BCKDHB, DUSP5, GTPBP3, CAMK4, CNOT7, DLGAP4, PADI4, LARS1, TSPYL5, DOLPP1, FBXO15, GAS7, YTHDF1, MTUS1, OAS1, DPH2, SLC31A2, RPL5, ID3, CLEC4E, CD79A, WDR12, MAN1C1, RIPK3, EXOSC5, APOBEC3C, RUSF1, CCT6A, FLVCR2, FANCA, ZNF581, RAP2A, TBC1D31, C1QBP, PRSS23, WDR4, WDR59, PRXL2A, COBLL1, SMDT1, MRPS33, VARS1, PARP9, NREP, PUM3, RAB11FIP5, ENTR1, PPP2R5C, ATF7IP2, ALG8, ANXA1, IL18BP, MR1, ZNF101, P2RY10, CD300C, VAV3, BAG3, ETFDH, PPP2R2B, DRAXIN, MTA3, PRPSAP2, SMARCA1, GBP5, RPL18, BCL11A, IRF9, HLA-B, FASTKD4, EBPL, HMGB2, SLC8B1, QTRT1, SMAD7, MCEMP1, IL10RB, RCAN3, ZNF365, RIOK1, RAB37, CEP41, NRROS, SH2D2A, UTP14A, PDCD4, PSIP1, SLITRK4, MRPS9, ACTN4, TNFRSF25, USP3, RAB27A, PGRMC2, ST6GALNAC6, GZMA, TSPAN17, SPPL2A, ACSL1, RASGRP2, CD151, PARP1, HDAC1, ZBED5, TIGIT, SESTD1, TLR10, ABCC3, LARS2, CSTF3, ATF3, RPS14, LPAR6, RPS2, MRPL45, ST13, PDK4, CCL5, TIMD4, TMEM209, RAB24, GSPT2, SHMT2, FBL, LIG1, TRAP1, LAPTM4B, EIF4B, METAP2, RBM14, DENND11, PPAN, IGFBP7, GBA1, UBTF, LAIR2, EEF1B2, SEPHS1, LGR6, ERBB2, POLR3H, XPO4, RABGGTB, CCT8, PRDM1, CD28, RPS23, RPS16, MSH2, GART, CD5, RPS29, TFAM, GCNT1, IGLL1, FBXO6, PLPP5, HAPLN3, SESN1, RPP21, UBAC1, ANG, GAL3ST4, NSUN5, C3orf62, SH2D3A, ZNF439, SLC26A8, DCAF4, CCR7, PALLD, TTC16, NOLC1, PTPN7, TUT4, MGAM, CBLL1, LARP4, CX3CR1, LYPD2, UBA52, SNU13, TPT1, SLC49A4, DENR, TSEN2, PTTG1, NUP62, GBP1, LTBP3, SELENOH, PDCL3, ADK, MRPS31, METTL25, LRRN3, AUTS2, RHOC, ANKS1A, LGALS1, PDE7A, VPREB3, SORT1, HLA-DOA, EIF2A, TCEA2, SPRY1, CCR9, PLEKHB1, EIF3G, GAR1, GYPE, WDR89, MFN2, S100A10, HMCES, SLC22A4, ABCB1, ZNF573, SERPINB6, BOD1, TBC1D4, BCS1L, ZNF480, TIMM9, NFKB1, GALNT10, LMNA, EPHX2, NRIP1, ICAM4, PDZD4, ZNF22, GIMAP5, PCED1B, MVP, CDK6, CYB561A3, MYOF, TNIP3, ATP5MC2, AFF3, TMEM156, NLRP3, CTSG, THOC1, MTRFR, TCF7, RBM26, BCL9, KANSL2, RUVBL1, TSHZ2, LUC7L3, NOSIP, PAG1, IMPDH2, SLAMF6, CR2, STX11, SAE1, SNRPN, SNRPF, PSMB9, FRMD3, RPL19, CD19, TIGD7, PIGN, DYRK2, FHIP1B, IRAK3, BCL11B, NAA25, GPX1, CCT7, CYP2E1, RPL4, GAMT, NCAM1, POLRMT, PLAC8, EEIG1, GFI1, HMOX1, AGFG1, CLSTN3, NGDN, RBL2, DGKA, OGDH, EPM2A, CD79B, PRR5L, NOL6, RBM17, LHFPL2, APMAP, LARP1B, SIAH2, MAPKAPK3, SRM, F2R, POLE3, POLR1C, ABCA6, GNG2, SMIM11, DNPH1, CTSW, DIMT1, PLCG1, HSP90AB1, ICOS, C1QTNF6, EHD4, VCAN, PASK, EIF2D, ARHGAP26, B4GALT5, APBA2, SHISAL2A, MAP3K3, NARS2, PUS7, AGPAT3, ACAA2, LEF1, HK3, TRIB2, SALL2, SLAMF7, RPL17, CXCR5, EIF3M, LOXL3, PVRIG, CD3E, SH3BP5L, ABCF2, TMEM243, CSF1R, LCLAT1, IGFBP3, IDH1, TRIM28, MMP28, THEM6, EEF1AKMT1, MAFB, TSPAN3, PSAT1, FOXO1, NONO, HIBADH, APRT, PLAAT4, STARD3NL, PPWD1, ZNF567, HLA-E, HSPA9, SLFN13, IPO11, CACNA2D2, MBOAT1, SRBD1, NIPAL3, SPECC1L, KLHL3, ZNHIT6, VCL, DNAJA3, RPL13, ITM2A, CD8B, PTPRK, CCT4, MGLL, CCT2, CCR2, ZNF683, APEX1, NACA, FGL2, CCR6, TCEA3, IRF8, PPP1R3E, TSR1, NSG1, SSH1, PFKFB2, PROS1, SMARCAD1, HNRNPM, ZNF548, MZF1, NKRF, CD7, TXNDC5, TRIM69, PTGER2, PAM, F5, TCTA, ANKRD13A, ACTA2, TSPAN13, UBE2F, LRRFIP2, CTSC, TRAPPC6A, TLN1, ZNF234, TMEM230, CD58, SERPINB1, CD244, SLC31A1, ANXA4, WDFY2, TOMM20, PACSIN1, SLC38A1, CLIC1, ABHD16A, DNASE1L3, PHGDH, IRF1, PAQR8, USP4, ID2, STAT3, LTV1, SERINC5, CDKN1C, RASGRP3, ERCC6L2, DAP3, ADGRG3, PAQR4, KLF11, AGPAT5, TFB2M, GPATCH4, DDX21, TRMT5, PPIL3, LPGAT1, MAGED1, ENPP4, ZNF428, DUSP10, ADSL, FOXD2, GRPEL2, DPP4, ASGR2, DENND1A, FASLG, TSPYL2, MT1A, ADAMTSL4, EFNA1, AHNAK, TAP1, RRP1B, MCOLN2, NDFIP1, ITGAM, METTL1, ANXA2, TTLL3, SLC16A10, SLC20A1, RRAS, VIPR1, ANKRD22, ETV6, BTLA, HADH, MRPL24, EIF4A3, ZNF146, THAP11, ACVR2A, TMEM255A, RAD54B, NOA1, FBXL5, CHI3L2, CTSL, ARHGAP24, ATAD1, CYSTM1, NUCB2, PRMT6, TADA3, MTRF1, IFI30, MTSS1, PKIA, NUP88, NUCLEOLIN, RACK1, TMEM8B, TYSND1, IL15, ITPKB, PRIM1, WBP1L, KLF6, VIM, SRSF6, BLK, COLQ, SNTB2, PLAG1, DDX18, TMEM263, AKR1B1, KRI1, RPS13, TRAF3IP2, SLC7A7, SIRT4, CAST, ZNF260, NOP58, TTC27, DUSP3, KDM1A, FHOD1, TMX4, JAKMIP1, CMKLR1, KIAA0586, LCK, HSPH1, ZNF706, GYG1, PLEKHF1, MS4A6A, IFNG, OPN3, KIF1B, UBAP2, TNFRSF13B, NOP53, CD163, FAM241B, FCRL6, CYP2J2, NELL2, BLMH, GTF3A, SAMD9L, SLC22A15, CTNNA1, CD3D, UFM1, ARHGAP32, UQCC1, INPP5D, SLC25A20, HNRNPA0, FGFBP2, TSPAN2, ARF3, ALOX5AP, RPS6KB1, TBCB, TTC39B, MAPK14, PIGP, PJA1, ARG1, SUSD3, TIMM21, RPLP0, RETREG1, GK5, MAL, ITGA6, ETS1, SFXN2, CMTM8, GRAMD2B, DEFA4, YPEL1, PTPN13, TNFAIP6, SFXN4, ZNF470, VPS33A, RPL22, ALKBH2, TLE2, CXXC5, EIF2AK3, CEPT1, SRPRB, MATN2, RTL10, ARHGEF18, KYNU, RDH14, ERGIC3, RPS18, HNRNPDL, FCRLA, CELA1, RPS6, NET1, LBH, DMXL2, CLPP, AKIRIN2, TGFBR2, PIK3IP1, NGLY1, FGF9, TAF4, LPP, ARRB1, SMARCC1, HSPA6, ZNF827, SLCO3A1, CDC16, MTR, NOP56, AGMAT, DSC2, EOMES, BMX, ARMCX2, ELP2, SH3YL1, SAAL1, ATM, STRBP, CYB561, HOOK1, CHCHD10, PYHIN1, VRK1, CD96, ZFAND1, GOLGA3, PPRC1, LILRB1, THNSL1, KIAA0319L, AKAP7, EI24, OSBPL10, RPF2, HSPE1, HSPD1, GUSB, TOP1MT, MIF, MRPL35, CDK4, CRIP1, FUT8, ILF2, SLC39A1, PPAT, QSOX1, UBASH3A, MRPL3, PARP8, SPIB, MYL6, IL7R, GNG7, GRB10, RSL1D1, ZNF175, PRMT3, LGALS3BP, SRSF1, IPO4, TC2N, ELOVL6, MAP3K7CL, ADORA2A, DDX1, ZNF256, PDGFD, BACH2, AARS1, RALGDS, TPP2, MTHFD1L, HSP90B1, SMCO4, PHF14, SATB1, ATOSB, LSM4, LSM2, NIFK, DAAM2, RRP15, HERPUD2, MIS12, CALCOCO1, NKG7, ANP32B, PITPNC1, SLC26A6, ZNF239, RALA, TRAFD1, AXIN2, LTA, ZNF121, MZB1, MRPS26, ELF4, RASSF4, HMGN1, MARCHF3, ERGIC1, ITK, EXOSC2, C3AR1, PDGFRB, PRKRA, MPHOSPH10, USP13, EPG5, ZRANB2, MAD2L2, AGAP1, ZNF529, TBXAS1, DNMT3A, CEP135, TBC1D2, CPT1A, SREBF1, OCIAD1, GALC, CPM, POU2AF1, PLAUR, TIMP1, TTC38, MRPS27, NEDD9, ENDOD1, WDR1, TOMM70, ANAPC1, PCSK5, EIF2S3, CKAP4, INPPL1, SLC1A7, GZMH, HLTF, MAP3K4, TRAF5, ATL3, ZNF671, BNC2, BZW2, NAP1L1, RPS6KA1, ITGB1, NDST1, SETBP1, STX6, GNS, EPHA4, PUS1, VOPP1, DHX15, SOX13, CHMP7, GRWD1, CTSD, EVL, NACC2, CTPS1, SYNE2, EML4, EFHD1, NPC1, ILK, IL1R2, PDCD2L, BIN1, RPL30, ITFG2, ITPRIP, SMARCD3, URI1, IGIP, PDZK1IP1, EWSR1, RAPGEF6, MAGEE1, TRAT1, ZBTB25, MRI1, TCTN3, NMT2, SPOCK2, EIF4EBP2, EIF3E, RETREG2, UBE2D2, DSC1, ZNF550, DOK2, TNFRSF17, ZCCHC7, C12orf57, CXCR6, SOX8, ANXA2R, SYT11, CD70, DKC1, BRIX1, GDPD5, RASSF1, TK2, MTERF3, ZNF30, RGCC, TSGA10, ZEB1, CMTM3, PHC2, SUPT3H, GZMB, GEMIN4, PLOD3, RNASE2, NUP107, NOG, LRPPRC, DDX31, LY9, SPON2, CYB5A, IFT38, METRNL, DHPS, RPL28, ORC5, ATP6V0E2, IMP3, RPUSD2, SCIMP, TASP1, ORM1, RORC, COLGALT2, BCL6, SEPTIN9, PEBP1, RIOK2, NOP2, ACKR3, ZNF10, EPHA1, QPCT, LEO1, DNMT1, SLC7A6, IL10RA, TMEM97, FKBP4, ATP1B3, NUDT9, USF1, PPA1, SEH1L, SERBP1, SMIM14, GLIPR2, MRTO4, TDP1, BTN3A1, HVCN1, TMTC1, CYP1B1, SERPINF1, CLNS1A, KAT2A, LCMT2, PFKFB4, CFH, SERTAD2, CTPS2, KDSR, ZNF135, RNMT, NSUN6, STIP1, CD248, ZNF154, GLA, TRMT112, TCF3, TMBIM1, ATIC, TMEM204, OCIAD2, PRRG4, MPO, VSIG4, LTB, SLC27A3, CCDC57, NIBAN3, PLOD1, DYSF, GSTO1, TXK, DHRS9, ENOSF1, DPYSL2, OBSCN, FXR1, TMEM42, TMEM123, ST6GAL1, FAR2, PGD, CRELD1, CD27, MSC, SEPTIN1, ZMYND19, S1PR5, CXCL16, PDE9A, STMN1, CALML4, ITGA2B, TRA2B, KLRB1, EIF3L, TRA, MAK16, MOAP1, CDC42EP4, SRSF5, FARSB, ABLIM1, AHCY, EIF3D, HP, MAP3K5, FEZ1, HDAC2, RPSA, PAK1IP1, SLC75A1, PAFAH1B3, CYCS, CNN3, NOD2, DCXR, STAT1, C1orf162, RUNX3, EDAR, UXT, BYSL, ADGRL1, RBM11, TCN2, RAB29, SUSD1, HSD17B8, MRM3, ZZZ3, GP6, CCDC170, P2RX1, KIF5C, IL27RA, NAGA, PAICS, H3C10, RPAP2, NRG1, USP11, AFG3L2, ZNF800, ROPN1L, PIK3C2B, SERPINB8, BIVM, LGMN, SRFBP1, ARHGEF40, DPH5, VEGFB, TGFBR3, TIPARP, UBXN1, NAT10, BCCIP, ADGRG1, IDS, EBAG9, FCMR, RPP40, HACD3, PMEPA1, LILRA5, ITGAL, SORCS3, MFGE8, YIPF1, AKAP13, CD72, PARM1, RASGRP1, RPUSD4, SH3PXD2A, SYPL1, SGPL1, GTPBP4, POLR1E, ADAP2, ADAM17, ITM2C, BCAS4, DUSP18, FAM43A, BHLHE40, B3GAT1, B3GALT2, TNFAIP8, PARP14, EIF3H, SET, U2AF1L4, FLT3LG, ACADVL, SNX11, MPHOSPH9, NCEH1, FAM53B, APOBEC3H, CDC14B, MAPK1, NOL11, ARHGAP15, TNFRSF21, MS4A1, BMS1, P2RX7, GOLM1, JCHAIN, TP53I11, CYBB, ANXA5, GPR141, CBY1, CCDC50, VPS51, HIC2, CSRP1, MYD88, RPL11, PDIA5, RAB31, SEL1L3, GLMN, CLDND2, DENND2D, FLNB, P2RX5, DOCK10, DMAC1, LSM5, CDK14, KLHL34, GPX7, PLIN2, TAGAP, S100A12, PRKACB, RBFA, CUTA, FOXJ3, CPEB3, STAT2, AIRIM, DYNLT1, ZNF721, VNN1, MRPS18B, SLC38A11, KLF4, NCBP2, PLCB2, KCNG1, SRRM1, USP44, LUC7L, AKR1C3, SRPK1, TMEM131L, DZIP3, MGST3, LAGE3, BEX2, DIAPH1, GORASP2, ACOT9, LDHB, TNFRSF1B, SH2D1B, MARCHF1, CEBPA, APH1B, MEOX1, NBEA, CSNK2A2, ATXN1, EDARADD, CD22, TCL1A, RPL27A, LEPROTL1, BATF, ATP2B4, SLAIN1, AGPAT2, FKBP11, SLC4A4, ABHD5, CFAP410, YTHDC1, MCUB, ZNF189, SLFN11, ZNF544, UTP4, NSMCE1, KLRD1, GAB3, E2F2, ADCY9, TRMT13, GARRE1, HNRNPH3, HNMT, ABCF1, RPL35, FAM220A, WDR75, CYFIP1, DDX55, GDE1, GRAP, LGALSL, CHN1, PRPF19, MORC2, ANTXR2, PLXDC2, FCGR2B, LAMP5, RBPJ, NUP160, EEF2, RIMOC1, OXNAD1, GPR18, PRKCA, UBR2, NXT1, NLRC5, THBS1, OASL, BNIP3, ABHD3, ZEB2, DEDD, C1orf21, CPNE8, TCERG1, DDX10, HAVCR2, SIRPG, IL12RB1, SCD, CIAPIN1, RCN2, NCR1, EIF4A2, NPC2, PTGDR, MAML2, S100A8, RXYLT1, CHORDC1, UPP1, ADHFE1, E2F5, WRN, MT1E, CACYBP, SEPTIN6, FCGR1A, TCF4, PCNX1, AHSA1, PTP4A2, GNGT2, MMP9, STOM, PLBD1, SLCO4C1, NLRP12, FUCA2, SLC9A9, LDLRAP1, SSBP4, ELOVL4, ABR, TPM2, ZNF329, CD84, NIBAN2, EBP, ABI3, TGDS, TMEM220, AGO4, RPL8, TOP2B, ESYT1, TRIM38, AGPAT4, RPSA2, NBEAL2, TTC3, TRIM21, STK26, SERPINE2, VAMP3, ZNF337, MARS2, KLF10, MCCC1, BANK1, ZSCAN18, IFT74, CD86, PIK3CG, TSPO, KLRF1, CAPN2, CAPNS1, PDE3B, MFNG, NMUR1, CMSS1, GABARAPL1, CEP83, DDX47, GIMAP7, ZDHHC9, MYC, EXOSC8, MEGF9, NIN, RCAN2, PARP3, QSOX2, HNRNPD, CERS6, CD37, RPAIN, F13A1, TRIB1, ADAR, ATP5MC1, CLEC2D, SPON1, FBXO10, PNPO, TESPA1, APOBEC3G, SPTBN1, EBF1, KLF12, NOC3L, EFHD2, FAM117B, TCTN1, IFIT3, HEMK2, KIF13B, ACADM, CCNC, FAM50B, GNLY, GPA33, KLHL6, VAMP5, HYCC2, LINGO2, RAP1GAP2, REPS2, LYRM4, EPRS1, TENT5A, PODXL2, EMP1, TNF, PNOC, MBTPS1, SH3BGRL3, NME8, ZBP1, CD63, ZNF830, ZNF302, MSH6, C1orf216, RRS1, MS4A4A, LRRC8C, PRF1, MACROH2A2, NOL8, CRISPLD2, AKTIP, EPB41L4A, PNN, ADPRM, TARBP1, ANAPC16, DGKG, MARCO, PLEK, FCGBP, PTGDS, FBLN2, DPPA4, TNFSF13B, PLAAT3, GNPTAB, SH3BP2, SFTPD, PTK2B, C12orf75, CPA5, CFLAR, RIPK2, NME1, PFAS, NAA16, SURF6, LPCAT1, DBP, CDKN1A, RPL36, NSUN2, UBE2G2, TTYH3, AOAH, PRDM8, CDCA7L, POLG2, LAT, SARAF, HLA-DOB, GPR68, ALG13, TUT1, EIF4G3, HSF2, RPS4X, NPM3, AK5, CPQ, CCDC34
Column: ncomms9570-s3.xlsx-Data_2_A-Unnamed_2; ncomms9570-s3.xlsx-Data_2_B-Unnamed_2
Caption: Supplementary Data 2Number of genes that associate with age across all tissues. 2A: A gene-based overview for age-association across all tissues. 2B: A gene-based overview for significant expression across all tissues

Genes (1445): HSPA8, PLEKHF1, NELL2, ARMCX2, PLAAT4, GRB10, FASTKD4, CPEB3, WRN, RAP1GAP2, IL12RB1, TRIM28, TSPAN13, SLC22A4, ZNF135, SLC16A10, ALOX5AP, RAB29, EDAR, DNMT3A, CX3CR1, NGDN, UQCC1, NOL8, TGDS, C12orf57, SALL2, ADSL, TIMM21, KLF4, GNS, LAMP5, TRMT13, ABCF1, ARHGAP19, SCML1, MRPL35, PPAN, WDR59, FKBP11, MMP9, AUTS2, RPAIN, EFHD2, NMT2, GPR68, EMP3, ZNF30, CDC16, TLN1, CD79A, APOBEC3C, LSM5, ATP5MC1, PITPNC1, NXT1, ABCB1, VCAN, ACADVL, PRKCA, THNSL1, SRPK1, MORC2, TRIB2, PNPO, GARRE1, TIMP1, VSIG4, TUT4, SMARCC1, PNPLA6, SRSF5, THEM6, SLC1A7, CCR9, PHTF1, TCF4, ENDOD1, MTR, PPWD1, NAA16, NOL6, USP3, PIGN, IFT74, WDR75, SNTB2, BNC2, MFGE8, TRAF5, VPREB3, EPHA1, DENND2D, CBLL1, PDK4, CD248, EHD4, RPS2, PODXL2, C1orf216, FCGR1A, CIAPIN1, FBL, DHX15, VOPP1, DOK2, CYP2E1, UXT, CTPS1, CD79B, ZNF830, FBXO10, AGO4, DDX55, PHF14, EIF3G, HACD3, MAF, SLCO4C1, GLMN, TSR1, TRA2B, STAT3, AFG3L2, CLEC2D, TPP2, DENND1A, SH2D2A, KDM1A, CYBB, PDZD4, APOBEC3H, PRPSAP2, ZNF385A, RPUSD2, CCL5, PDCD2L, UBA52, ADGRG5, RPL22, ELF4, KCNG1, GZMA, ANKS1A, SLFN11, KIF13B, STX11, TNFSF13B, BCCIP, BAG3, RAD54B, FHOD1, TESPA1, LMNA, PAQR4, TOP2B, SHISAL2A, KLF6, ANXA2, RALA, YIPF1, AGPAT2, S100A10, EPM2A, APEX1, WDR12, SRSF1, ITGA2B, POLR3H, WARS1, ACTA2, GRWD1, MAML2, CD19, DMXL2, DDX1, ITGB1, SFXN4, LINGO2, RPL18, LGR6, HNRNPM, TNFRSF17, MGST3, PARP9, MATN2, PDE3B, SLFN13, PLAG1, SARAF, CPNE8, PDZK1IP1, EBF1, IFNG, OCIAD2, DCXR, POLR1E, ZZZ3, FGR, EIF4A3, IARS1, KLRD1, RBM11, ELP2, GPA33, NIFK, WDR1, PPA1, B4GALT5, SET, TCL1A, PNOC, QSOX1, PDIA5, NUCB2, DGKG, RASGRP2, PRDM8, COLGALT2, S100A12, BCL6, TTC39B, DIAPH1, TMEM8B, LAT, ACVR2A, ST13, FAM13A, TENT5A, RSL1D1, ATP6V0E2, ATM, CXCL16, PSAT1, MAPK14, PLEK, CBY1, FANCA, AKIRIN2, DYRK2, ZBTB25, GNPTAB, PRMT3, EIF3D, TCN1, EPRS1, IL27RA, EBP, NOP2, TFB2M, SEL1L3, CCDC34, SESN1, SPIB, GCNT1, OBSCN, DUSP5, MGLL, NUP62, CNOT7, SUSD3, RPS6KA1, VCL, GBP5, EXOSC5, KIAA0586, RPL28, THBS1, RIMOC1, IFIT3, DPPA4, C3orf62, HNRNPH1, NSUN6, ATP5MC2, PJA1, PARP1, CCR2, LTBP3, NLRC5, MAP3K7CL, CEP83, TUT1, NCAM1, CMTM3, MARCO, PPIL3, TRIM69, KLHL3, WDR4, ZRANB2, ADAMTSL4, NDST1, CCR6, VAMP5, S1PR5, TMBIM1, RASGRP1, CDC42EP4, TNFAIP6, PDE9A, GPX1, DCK, DYNLT1, HSPA6, SPTBN1, USF1, OAS1, ALKBH2, DLGAP4, GNGT2, LSM4, TCF7, IGFBP7, GNG7, ADAP2, TXNDC5, ATL3, CD7, UBXN1, ATP1B3, HLA-B, CLEC4E, KLHL34, USP44, RPL30, BIN1, ENPP4, PASK, SERPINF1, RPS18, F5, ATIC, ENOSF1, RXYLT1, TMEM204, SLC7A7, WIPI1, HNRNPD, CLNS1A, ZNF529, EXOSC2, SNRPF, QTRT1, IMPDH2, ZSCAN18, EMP1, FCRL6, SAE1, MPHOSPH10, CD86, S100A8, ERCC6L2, MS4A1, CXCR5, RPL17, LPGAT1, SLC39A1, MZF1, SYT11, RUSF1, ABCF2, SLC25A20, KAT2A, ILF2, RUNX3, CAPNS1, HMOX1, RCAN2, DCAF4, FUT8, UBAP2, EIF2A, FBLN2, QPCT, ZNF365, CHMP7, STK26, EIF4EBP2, MAGED1, CST7, PUS7, GTPBP3, PLXDC2, PFKFB2, GOLM1, OXCT1, EVL, SEPHS1, HDHD5, TOP1MT, TFAM, IPO11, SCD, ZNF337, GABARAPL1, TSGA10, FAM220A, THAP11, HLA-DOB, DKC1, ZNF827, CYP1B1, ANKRD22, VPS51, ATXN1, VARS1, CD37, TBC1D4, VIPR1, TIGIT, SLAMF7, SNRPN, HAPLN3, PCSK5, ATAD1, PHC2, DSC1, RBPJ, ZEB2, NME8, RRAS, MSH2, NLRP3, PPRC1, ACAA2, RPP21, ASCL2, FAM53B, ZNF567, MTHFD1L, HOOK1, TRIM21, CYP2J2, ZNF439, IGIP, BCKDHB, SSBP4, ITGAL, RNASE2, NSG1, TOMM70, KLRB1, PLAC8, SLC22A15, CYFIP1, EML4, OSBPL5, AGPAT5, PAK1IP1, MT1E, TP53I3, FAM43A, SEH1L, IL10RB, CALML4, ATP2B4, ZFAND1, MEGF9, PCBD1, SH2D3A, CDK14, EEF1B2, JAKMIP1, TMEM230, VIM, NRIP1, MAGEE1, ARHGEF40, ZNF121, CALCOCO1, ACTN4, POLE3, ARHGEF18, CD27, ZNF22, ZNF302, BTN3A1, EIF2S3, NDFIP1, WDR74, ORM1, MAPK1, LRRFIP2, HNRNPA0, MAD2L2, FRMD3, AKAP7, CCT2, PLBD1, DOLPP1, DPYSL2, PTTG1, ELOVL6, ACOT9, STAT2, NIPAL3, EI24, SETBP1, MRPL45, PDCL3, MAPKAPK3, BPI, RPF2, LPCAT1, FBXO15, PRXL2A, RRP1B, EFHD1, MRPS26, ADAM17, DENND11, ANKRD46, DAAM2, ZNF329, BMX, USP4, CYSTM1, ADGRL1, ENTR1, NMUR1, GPR141, PARP3, UBE2F, IMP3, NKRF, CCT8, C12orf75, ETFDH, ACSL1, TTC3, CCT4, MPO, GDPD5, UTP4, NAA25, MAFB, PDGFRB, PADI4, SLC8B1, GART, APH1B, PIK3CG, PSIP1, TNF, ATG7, TMEM97, MCUB, TPST1, FGL2, DDX10, PRR5L, URI1, CD151, PRSS23, TSHZ2, RBM17, KIF5C, GAMT, RPP40, EIF3H, SFXN2, ANP32B, CRLF3, CD84, ADHFE1, HAVCR2, GTF3A, EFNA1, CAST, IGFBP3, ABCC3, NBEA, OCIAD1, LIG1, FOXD2, HIBADH, UBASH3A, NPAT, TCTA, GP6, CCT7, MARS2, TLR10, CPT1A, TCERG1, SMIM11, GEMIN4, IRF9, ILK, CYB5A, B3GAT1, SYPL1, SPON1, SPECC1L, AHCY, GLA, CSF1R, C1orf21, SMIM14, METTL25, RPL19, SMARCAD1, RIPK2, MR1, UBIAD1, CEBPA, SLC49A4, PAICS, ZNF260, TEX10, IFI30, ICOS, NOG, SUMF2, NBEAL2, PFAS, HLA-E, ID3, TRAFD1, EBPL, GNL3, ALG13, RBM26, EPG5, EWSR1, XPO4, CLPP, SIRPG, HK3, YTHDC1, ELOVL4, KIAA0319L, PRIM1, GIMAP7, FCRLA, PPP2R5C, IGLL1, MTRF1, IDH1, METRNL, SOX8, ZNF544, PLEKHB1, PRMT6, HNRNPDL, ST6GALNAC6, FLNB, SGPL1, SATB1, ABHD16A, SMCO4, NCR1, MIF, CR2, RAP2A, NKG7, TRAPPC6A, HSP90AB1, EEIG1, SLC38A11, TMEM263, RRS1, OGDH, PPAT, SH3BP5L, PTPN7, ZNF256, COBLL1, ADORA2A, ANXA1, UBE2G2, LRPPRC, VRK1, EEF2, CEP41, ZNF550, TMX4, LPAR6, DHPS, GAL3ST4, ABHD5, RHOC, FARSB, ESYT1, ATF7IP2, SSH1, GALNT10, ASGR2, CCT6A, CMTM8, RCAN3, MIS12, CCT3, CPM, PRMT1, RGCC, ZNF480, TSPO, CXCR6, TMTC1, ANXA4, ICE2, F13A1, RPS14, SLC9A9, CYB561A3, HYCC2, GZMB, TRIM38, CHI3L2, SPRY1, LYRM4, BMS1, AKR1B1, ABTB3, TNFRSF1B, CTSL, LOXL3, KLRF1, NAT10, STRBP, ZBED5, TNFRSF25, RAPGEF6, ABHD3, PHGDH, TNIP3, SPON2, TIMD4, SH3YL1, PRKACB, BHLHE40, FUCA2, GRAMD2B, EIF4G3, PLAUR, LCLAT1, U2AF1L4, ITM2A, STAT1, FAR2, TCIRG1, NOB1, CD5, TGFBR2, GNG2, GUSB, VNN1, MS4A6A, PARM1, RDH14, SRSF6, TNFRSF21, PCED1B, PALLD, TGFBR3, IRAK3, CD22, LRRC8C, KYNU, PTGDR, ZNF706, TMEM42, ZNF10, SPPL2A, FGFBP2, TIMM9, FHIP1B, SLC31A1, GOLGA3, RNF144A, SLC75A1, MRTO4, HMGB2, PMEPA1, HIC2, STOM, SERPINE2, MCOLN2, PRKRA, ZNF154, SUPT3H, DEFA4, ZNHIT6, CDKN1C, TRA, PLAAT3, NEDD9, TPT1, KLF12, CD72, NOA1, TRAT1, RCL1, RAB24, ITM2C, RNMT, ITGA6, ARF3, CSTF3, NACA, RETREG2, TAP1, FXR1, TMEM255A, CFAP410, TAGAP, FBXO6, RPS4X, BATF, DAP3, RPS23, ZDHHC9, OPN3, AOAH, GPATCH4, MRPS18B, TMEM220, ARHGAP24, COLQ, PGRMC2, PAFAH1B3, ZNF189, OXNAD1, LEPROTL1, CLDND2, SH3BGRL3, ANAPC16, CACNA2D2, E2F5, RPAP2, TCF3, TXK, ROPN1L, PAPSS2, PTGDS, IPCEF1, PPP2R2B, DPH2, RALGDS, PGD, RPL11, USP47, MRPS27, PDE7A, SH3BP2, LILRA5, ZCCHC7, SERINC5, LAGE3, SLCO3A1, SH3PXD2A, GORASP2, ETS1, CSNK2A2, GIMAP5, AHNAK, DDX18, RIPK3, FAM241B, APLP2, RAB31, APMAP, FKBP4, ZSWIM8, ARG1, PNN, FASLG, MTRFR, ARHGAP15, PIK3C2B, PEBP1, EIF3E, CDC14B, CLIC1, GPR137B, CPA5, NME1, EIF2D, CHCHD10, CAMK4, RPL5, HSF2, AIRIM, PPP1R3E, GPX7, TMEM131L, DHRS9, CSRP1, NOP53, SH2D1B, HMCES, RASSF1, TOX, LARP4, MZB1, MAK16, GBP1, MAP3K5, SERBP1, POU2AF1, CLSTN3, LDLRAP1, MYL6, SAMD9L, VAMP3, ITPKB, ABI3, TRMT112, TMEM123, SLC38A1, CD96, LUC7L3, TTC38, MEOX1, ITK, SLC27A3, TPM2, YTHDF1, FLT3LG, SRBD1, PLCG1, ARHGAP32, DRC9, GRPEL2, ORC5, TMEM209, TSPAN2, DMAC1, SIAH2, RPL4, TTLL3, STX6, BCAS4, PROS1, APOBEC3G, NRG1, LPP, USP11, HMGN1, HNRNPH3, NREP, FGF9, CAPN2, SMDT1, CRISPLD2, RPS6KB1, NUP160, ANXA5, SRRM1, TBCB, WBP1L, NLRP12, IFT38, CCR7, DBP, SLC4A4, HIVEP2, NOC3L, VAV3, MS4A4A, ST6GAL1, EIF3L, UBE2D2, LAPTM4B, BZW2, AKAP13, LGALS1, MRM3, KDSR, AARS1, ZEB1, NACC2, BRIX1, BOD1, TRIB1, CCNC, H3C10, MTERF3, ERBB2, RPL35, VEGFB, GALC, AK5, BCS1L, SIRT4, MCEMP1, PKIA, CPQ, ADGRG1, CTPS2, SRM, SESTD1, MFN2, GTPBP4, SAAL1, ZNF428, PTPN13, SLC20A1, TC2N, TRMT5, OASL, CMKLR1, LCK, CHN1, MVP, FCGBP, F2R, RBFA, IL7R, CXXC5, AGFG1, ABLIM1, RUVBL1, SPOCK2, ALG8, ADK, MFNG, KIF1B, TIPARP, C1QTNF6, NOLC1, HERPUD2, DUSP3, SURF6, EIF3M, STIP1, MPHOSPH9, PUM3, CKAP4, PDGFD, BLOC1S1, LEF1, AKR1C3, TTYH3, ATOSB, NUDT9, KLF11, MRPS9, C1orf162, NUP107, TMEM156, EIF2AK3, CYCS, DNASE1L3, GAR1, MBOAT1, HVCN1, UBTF, ANG, DYSF, PTPRK, LCMT2, BEX2, POLG2, BCL11B, RPUSD4, ARSG, DDX21, NOP56, PAM, PRF1, CTSG, PCNX1, RPL36, ZMYND19, ZNF548, NUCLEOLIN, NOP58, CCDC50, HSPD1, IL1R2, PSMB9, PVRIG, CREB3L2, JCHAIN, PTK2B, PRPF19, LTA, CD244, EEF1AKMT1, NPC2, LARS2, BCL11A, TAGLN, ADGRG3, PRRG4, EOMES, DDX31, HSPA9, PAG1, LARP1B, WDFY2, GYG1, TMEM243, CFLAR, NSUN2, TLE2, THOC1, AGPAT4, RABGGTB, MOAP1, TARBP1, UBAC1, LGMN, RPS13, C1QBP, SMARCD3, CCDC57, ABR, CD8B, ITGAM, SNU13, CYP4F22, NIN, DNAJA3, AGAP1, ZNF683, TSEN2, NARS2, LGALSL, NOD2, NUAK1, FBXL5, FAM50B, TIGD7, CFAP68, NAP1L1, LSM2, EXOSC8, MBTPS1, MTA3, PLOD1, MACROH2A2, IDS, RAB11FIP5, CD3D, P2RY10, TBC1D2, TSPAN17, DUSP10, LDHB, CRIP1, STARD3NL, LYPD2, HP, EPHX2, ITFG2, LEO1, REPS2, DEDD, GPR18, SLAIN1, LAIR2, CD3E, NGLY1, NT5E, DRAXIN, MRI1, TRIM44, AGPAT3, RAB27A, POLR1C, TCEA3, UPP1, SERTAD2, SFTPD, LTV1, DPH5, ANTXR2, C3AR1, HEMK2, NOL11, ZNF101, AFF3, MYD88, RPSA2, AXIN2, APBA2, TNFRSF13B, CDK4, RASGRP3, INPPL1, MRPL3, GBA1, PIK3IP1, NOSIP, PARP14, RPL27A, NONO, KANSL2, E2F2, RASSF4, GZMH, CD300C, SLC25A15, TAF4, HSPE1, KRI1, SLC7A6, RACK1, KLF10, PLOD3, ZNF234, RBM14, NPC1, HNMT, MYC, PFKFB4, MXRA7, PLPP5, MYOF, RRP15, AHSA1, TTC27, APRT, SMAD7, CMSS1, LILRB1, ACADM, USP13, BTLA, ITPRIP, TSPAN3, POLRMT, LRRN3, CEP135, IL15, AGMAT, PTP4A2, MTSS1, PLIN2, MAN1C1, TCN2, ENTPD1, CEPT1, FOXJ3, NSUN5, RETREG1, SNX11, YPEL1, CHORDC1, DDX47, MSH6, PYHIN1, NUP88, PDCD4, BACH2, TDP1, TCTN1, NFKB1, RPS16, CD28, TASP1, GYPE, SERPINB1, SOX13, HLTF, METTL1, TCEA2, LGALS3BP, CD163, SRFBP1, MT1A, LY9, GK5, CD70, RPS6, FCMR, TBXAS1, CNN3, PTGER2, DPP4, TOMM20, WDR89, NET1, EIF4B, NIBAN3, METAP2, PACSIN1, FLVCR2, TNFAIP8, FCGR2B, MMP28, TRAF3IP2, SLITRK4, ADRB2, CERS6, GLIPR2, SLC26A8, MCCC1, RPSA, GFI1, SCIMP, QSOX2, NCEH1, FAM117B, SERPINB6, GAS7, P2RX5, CTNNA1, TK2, IRF8, CYB561, GRAP, SLAMF6, NPM3, TRAP1, BLK, EDARADD, EIF4A2, TBC1D31, HDAC1, CUTA, MSC, RPS29, SELENOH, GSTO1, SHMT2, DSC2, ABCE1, INPP5D, CELA1, TYSND1, PAQR8, MAL, ZNF175, CDCA7L, CFH, CCDC170, CCNB1IP1, DIMT1, STMN1, ANXA2R, LUC7L, EPHA4, DNPH1, ID2, GDE1, DUSP18, ACKR3, EBAG9, LARS1, PLCB2, TSPYL5, ECRG4, CD58, ANAPC1, RBL2, ANKRD13A, PARP8, EPB41L4A, BNIP3, ARRB1, SUSD1, CRELD1, ZNF721, KLHL6, NIBAN2, DZIP3, TCTN3, RCN2, PUS1, ERGIC1, LBH, ERGIC3, ZNF581, PIGP, ADAR, LHFPL2, ATF3, MRPS31, ZNF470, PRDM1, BANK1, FEZ1, ZNF239, ADCY9, GNLY, MGAM, P2RX1, SLC26A6, SMARCA1, DOCK10, IL10RA, BIVM, CDK6, RAB37, IL18BP, HSP90B1, ZNF800, TSPYL2, GSPT2, ATP5MG, HDAC2, RPL13, RIOK2, BYSL, CTSW, ZBP1, PPIL1, RPLP0, CTSD, ZNF671, B3GALT2, AKTIP, HADH, NSMCE1, RTL10, NRROS, DENR, OSBPL10, DNMT1, CTSC, FOXO1, LTB, ZNF573, ZNF146, NAGA, SREBF1, IRF1, NCBP2, ADPRM, ICAM4, ARHGAP26, RIOK1, MRPL24, BCL9, MTUS1, SORCS3, MAP3K4, RPS20, ABCA6, IPO4, SERPINB8, RORC, UTP14A, UFM1, SORT1, RPL8, UBR2, SRPRB, SYNE2, DGKA
Column: ncomms9570-s5.xlsx-Data_4-Supplementary_Data_4_Peters
Caption: Supplementary Data 4Methylation results: Sobel test for methylation-based mediation of age-expression association

Genes (48): FCMR, PHGDH, CR2, SIRPG, EEIG1, BZW2, PPP2R2B, NT5E, PDE9A, CD248, FLNB, PAICS, CX3CR1, RETREG1, LRRN3, OXNAD1, SERPINE2, PRSS23, FGFBP2, SYT11, LTB, RPL22, LDLRAP1, NELL2, TGFBR3, RHOC, FCGBP, ATF7IP2, LDHB, BACH2, MFGE8, ITM2C, NKG7, PDE7A, MYC, ABLIM1, GZMH, PIK3IP1, LEF1, AGMAT, FCRL6, SCML1, LBH, ADGRG1, CD27, SLC16A10, SUSD3, CCR7
Column: ncomms9570.nxml--Unnamed_0
Caption: correlated with chronological age. The top 50 most significantly associated genes are presented in **Table 1**  Top 50 age-associated genesGeneCD248LRRN3NELL2LEF1CCR7ABLIM1GZMHMYCCD27FAM102ASERPINE2SLC16A10FCGBPGPR56BACH2SYT11PDE9ANGFLNBNT5EFGFBP2TGFBR3ITM2CATF7IP2CR2FAIM3PHGDHLDHBSIRPGFCRL6PDE7ANSIPPAICSBZW2OXNAD1CX3CR1SCML1RPL22LDLRAP1RHOCLTBFAM134BLBHPRSS23SUSD3PIK3IP1MFGE8AGMATNKG7PPP2R2B

Paper: PMC4639797
